Gene lists read by software from the paper's tables and supplementary files (Rummagene). Names were converted to human gene symbols, whatever the organism studied; row order is not kept.

Genes (767): CD109, ADGRE3, PSAP, LGMN, ST3GAL6, DLEU7, FURIN, CD14, DUSP14, CNR1, ZEB2, CCL1, LTC4S, KNTC1, CEACAM8, ANKRD22, COL5A3, NRP1, CLEC1A, C2CD4A, AHCYL2, SDCBP, SOX5, PRDX1, CCL5, FASLG, CD300LF, IRAG2, DPYD, SELE, CREB5, IARS1, CD300E, COX7A2L, CD3G, IRF1, SELL, CLCN5, LAMP2, RGS1, NUCB2, KDM4C, S100A12, ABCD1, S100A8, CYRIA, ZAP70, CLEC4C, SPP1, FCER1A, CCR7, HIGD1A, SFXN3, IGF1, CSF1, HSPA4, RRP12, PRC1, SLAMF9, GLUD1, HLA-DPB1, PNOC, ADAM12, GBP3, P2RY10, FCGR2A, ARHGAP15, C2CD4B, ADCY9, NIBAN3, DRC2, ASGR1, EIF4A1, UQCRB, CBX6, CCL14, TREML1, CREB1, FOSL1, MGAM, CD48, EXO1, ABHD3, EVI5, CSF2RA, MAPK7, TMBIM6, DACH1, AIM2, CASQ1, ADA2, FCRLA, VCAM1, ELMOD3, ABCA1, HLA-DMB, TRAF1, RPL37A, GNLY, CDC25C, BIRC5, FES, DUSP6, NFKBIA, SMAD4, PHLDA1, NR4A3, CLIC3, PDE6C, SLC18A2, UPP1, SP100, BST1, KIR2DL1, DARS1, ATP5F1B, BACH2, IL34, MLST8, KRT23, UBD, FCGR2B, LST1, CD7, FCRL4, C1QB, SMCO4, HLA-DQA2, CD52, CD19, MDH1, BCL11B, CD4, GPT2, MICB, TIMM13, IL26, BASP1, OGT, ADGRE1, PROK2, CSF3R, INKA2, PIK3IP1, LAMP3, CPA3, KLF5, CCL3L1, GRB2, SPIB, CCL3L3, LDB3, GZMH, FZR1, CXCR2, FGF2, SIGLEC5, CCNB1, SEC14L1, FERMT3, ATP10D, ENPP1, MPZL1, DPP4, IL17A, ABCB1, AQP3, HSPA6, PSMC4, CDC7, TNFRSF10C, RARA, BTNL8, MMP25, IL17RC, ITIH2, TNFRSF17, DEPDC5, S100A4, CDC5L, FADD, NCF1, ADAM8, MRC1, MMP12, TAGAP, CA2, IKZF1, PTRH2, PTGS2, RRAGD, CSE1L, HELLS, TEX264, CD59, PDIA4, REPS1, SPCS3, HDC, APOL3, AICDA, MC5R, EMP1, NAA16, HVCN1, ANXA5, CENPF, MNDA, ZCRB1, ILDR1, TRADD, DGKH, CD70, LAIR2, MMP15, GZMM, MPL, SIT1, CCNA2, XRCC6, WIPF1, ADAM28, STAC, IL2RB, RNASE2, RNF125, ETS1, GPR137B, RAB1A, HDGFL2, CYP27B1, AMPD2, PTGS1, INPP5F, GFPT2, ESCO2, PARVG, SLC6A4, CLTB, KLHL7, CTSD, HSPB6, CD33, GLIPR1, GIPR, DYRK2, C5AR2, HTR2B, HNMT, CD22, ATM, EIF3M, FOXP3, LONRF3, DUSP2, ST8SIA4, LMNB1, PELO, TFEC, BCL2, VNN2, SIK1, C1QC, XPO6, CD151, TRIB2, SIGLEC9, RAB27B, IGSF6, BBS12, LRP1, ICAM3, IL10RB, DAB1, FGF18, IDH3A, NCAM1, CNPY4, CLEC9A, FCRL6, SIRPG, ASB2, IL18BP, HLA-DPA1, GPR65, CMKLR1, DBNL, ADAMTS12, HSD11B1, IL12A, CRTC3, APOBEC3A, CSF2, CNR2, MICA, IL5RA, CD69, P2RX5, MFAP3L, CFLAR, FUT4, CD47, DHFR, GPR18, LRRC32, CETN3, MS4A2, CD2, FOSB, ADRM1, C1orf54, MINPP1, AKT3, NOL11, GMPR, HRH1, PSAT1, CLEC5A, COL4A1, CDK5R1, NRP2, FCGR3B, TSLP, CD38, CREB3L4, P2RY14, C1GALT1C1, FCRL3, CEBPA, PNPLA6, VNN1, ITK, BZW2, BTN2A2, STAT5A, BLK, GRIN1, ZCCHC2, KIF11, NOTCH3, CSRP2, CTPS1, CXCR4, KLRC1, KIR2DS4, HK3, CTSS, CARD8, FBXO30, CR2, F12, FCER1G, EIF1, LCK, ACP5, PHRF1, ENTPD5, TREM2, CD101, LILRA5, CD207, ITGB4, PDCD1LG2, DDX55, NTRK1, FTL, CDKN3, PDE4B, EXOSC9, FCRL2, AHSA1, KANK2, RBMS3, CAPZA1, ITGA2B, TLR9, CSNK2A2, LTK, ALCAM, CMA1, MAK, CCR2, CSTB, SLC25A37, TNFSF14, ENC1, IL21R, FYN, FCRL1, TIGIT, RAET1E, KIR3DL2, ALDH9A1, FST, MYL6B, KIR2DL3, AQP9, CD37, EZH2, COL23A1, FKBP4, ACTR3, SIGLEC1, CDH3, GUSB, CRTC2, NCR2, METRNL, GNG7, CCL4, MSRB1, TNFRSF6B, DYNLL1, GM2A, AKNA, HIVEP2, HLA-DQA1, CAMTA1, VIM, PRSS23, ACTN4, FCGR2C, CYP27A1, EMP3, GSS, CXCR6, FCRL5, CD180, NUF2, CD8A, ENG, PDCD6, EXOC6, SELP, STAB1, DAB2, CLEC4A, SAV1, COL4A4, TIPIN, IFI16, CSF1R, BST2, ELMO2, ACADM, CD53, GREM2, GDE1, YBX2, TXNIP, AKR7A3, IL17RE, KLHL21, IL17C, C5orf15, CD83, L1CAM, PQBP1, MBP, ASGR2, STAT5B, AMT, BMI1, DAPK1, RHOA, BRIP1, IL1RN, DLL4, RAB38, RPS24, MICAL3, TPK1, IVNS1ABP, CFL1, BCL6, DNAJC12, TOX4, FUCA1, ATIC, SETD7, PLEK, CD1D, GATA2, AHCYL1, CYLD, CTSZ, TOGARAM2, ITGA9, ATP6V1B2, KRT80, LCORL, CCL18, TYRO3, RDX, TMPRSS3, IFT80, HS3ST1, KIR3DL1, CCL23, RPS9, NFATC2IP, ITGB2, ACTG1, SERTAD2, PKM, SLC35B3, ABTB1, SRA1, DAPP1, FRAT2, CD200, ABAT, FFAR2, STX4, ISM2, ULBP1, CYBB, ERBB3, OFD1, STAP1, GASK1B, UBA52, RAE1, NOS2, ARHGAP10, CD40, ACAP1, LAMC1, S100A9, AXL, PTGIR, ALDH3A2, SIGLEC6, GPR25, CCL26, MS4A1, SYNM, SIRPA, CCL13, ITGAM, RALB, RNF141, CASP5, METTL21A, RETNLB, FLT3LG, PTGER2, HLA-DOB, CRYBB1, LRRC42, CCDC88A, CAPG, DLC1, TBX21, ITGAL, CD300LB, WNT5B, KIR2DS2, IL4R, CD68, LIPA, CDA, CHST15, CHRM3, GSTA4, SH3KBP1, CAVIN2, ATP5MG, IL17RA, KIRREL3, CDK5, TRAT1, KIR2DS1, GPR27, IL32, RPS7, KIR2DS5, SLC7A7, BTN3A2, CCNA1, SIGLEC14, NPL, RGS16, DOC2B, TLR8, EGR3, ARL1, UPK3A, DOCK9, RUNX2, FRMD4A, GAB3, TNIP2, NDUFB9, CXCL1, FUT5, AHNAK, PLAU, DAZAP2, CD209, NCR1, PGGHG, ICAM2, CHST12, IGFBP5, IL17F, SLC15A3, CXCR1, LILRB5, FPR2, CLIC2, GZMA, IGF2, TNFAIP2, MAN1B1, IL3RA, GATM, NME8, DAPK2, CLEC17A, HLA-E, CCT6B, MAGED1, GPX1, CFHR3, USP9Y, CCR9, ALDH1A2, GZMK, CLEC7A, BCL2L1, PTGDR2, CD3E, FN1, CYTH1, PTGES2, AIF1, F13A1, PDPN, GPSM3, CTSG, MARCKSL1, FABP1, MOCOS, ADAMTS3, CALD1, CCL21, CPM, CCL20, CD3D, SLA, CSTA, FSTL1, ITGB1, PORCN, RETREG1, SNURF, CEACAM3, NKG7, TAL1, FZD2, F11R, TNFRSF1A, PKD2L2, HAPLN3, SCG2, CD6, PILRA, CDH2, PDGFRL, BIRC3, RUBCN, RYR1, CNPY3, ATP5F1A, CD160, ITGA4, HUNK, C1orf162, TREML4, CD27, SORL1, CD36, SAMSN1, HEY1, GLS2, C3AR1, CD84, CD72, GPRC5C, CD86, HS2ST1, KLRG1, NCOA4, RNF128, CCR5, MMD, CD55, TCL1A, GEMIN6, STEAP4, IL23A, B3GALT2, ARHGAP25, IFITM2, B3GALNT1, FCGR1A, CFP, CTBS, FPR1, DCAF12, CD79B, CRTAM, HOXA1, CDHR1, CASP3, RCSD1, FGF7, PLA2G4A, THUMPD2, TACSTD2, SIGLEC10, CD63, TNFRSF11A, FCAR, RTKN2, NEFL, ANK1, THBD, GATA3, RNASE3, CLEC10A, KLRF1, PDCD1, GNAI1, TMED2, HDAC9, ALOX15, SH2D6, CD96, FABP5, MYC, DDX17, UBASH3A, TREM1, LSP1, HAVCR1, GABARAP, MS4A6A, DAXX, SIGLEC7, FCN1, B3GAT1, LGALS1, HAL, OSBPL1A, TRAF3IP2, MARCO, FCGR3A, CD302, ATP6V1A, GPR183, SKAP1, KRT86, KIR2DL2, LIME1, SIGLEC8
Column: 12903_2022_2435_MOESM2_ESM.docx-0-Metagene
Caption: immune related genes of different immune cells were obtained from the previously published literature [**2**]  Additional file 2: Immune cell biomarker

Genes (79): MICAL3, GNAI1, AHNAK, DAPK1, NRP2, CD63, HLA-DPA1, LGMN, ITGB1, CCR5, KIF11, CALD1, CD22, GZMH, RAB27B, CCL5, FYN, CD19, SLC25A37, LIME1, DNAJC12, LRRC32, DUSP2, HS2ST1, LIPA, CD47, NRP1, MLST8, ETS1, CD36, DAB1, NOTCH3, IRF1, RNF128, HELLS, HOXA1, PELO, CSTB, IL26, CYLD, CAMTA1, STAB1, FABP1, IFITM2, TREM1, CDH3, ADAM28, RAE1, BST1, MAPK7, MNDA, ZCCHC2, P2RX5, B3GAT1, MPZL1, RGS16, ITK, THUMPD2, DPP4, ABCB1, L1CAM, SPIB, CYBB, CASP3, RUNX2, PHLDA1, HDC, ATP5F1B, CCT6B, CTSS, RPS24, HS3ST1, CD55, CCL13, SAMSN1, AIM2, CD72, EZH2, DAPP1
Column: 12903_2022_2435_MOESM4_ESM.docx-0-Person_correlation
Caption: Metallopeptidase Domain 28 (ADAM28), the biomarker of Activated B cell, C–C Motif Chemokine Ligand **4**  Additional file 4: Periodontitis immune

Genes (117): KIR3DL2, TOX4, CD6, METRNL, CCL3L1, GZMK, SIGLEC8, SIGLEC14, PIK3IP1, IFITM2, CNPY4, MS4A6A, CD48, GATM, DARS1, TREM2, NKG7, DUSP2, NEFL, TPK1, GPR183, ZAP70, FOXP3, CD7, GNLY, CSTB, TMBIM6, RRP12, FCGR1A, CREB3L4, IL32, SIGLEC5, PDCD6, SIK1, CD36, SLC25A37, CFL1, GSS, GATA2, CD40, TIMM13, STAT5A, FST, CSTA, C1GALT1C1, C1orf54, AHNAK, UBA52, FES, CTSG, STEAP4, CPA3, ABAT, NFATC2IP, ILDR1, PHLDA1, CCL4, MLST8, CD96, CYP27B1, DUSP14, FUT5, HLA-DMB, CD3D, NDUFB9, CYLD, IL23A, NRP1, CCL13, CXCR4, CSF2, FCGR3B, HLA-E, ERBB3, LAIR2, FCAR, ETS1, CCL14, CTSZ, NOL11, RRAGD, NCR2, PDPN, CYBB, ADAM28, HIGD1A, THBD, MPZL1, ITGA9, GLUD1, ATP6V1B2, XRCC6, NR4A3, MARCKSL1, CLEC1A, CCL26, FGF18, IGSF6, PRDX1, DAXX, BZW2, RHOA, EMP3, CNPY3, GZMM, PDGFRL, IGF1, NOS2, SIT1, KNTC1, CD37, SKAP1, PSAP, SH3KBP1, AMT, GPSM3, CYRIA
Column: 12903_2022_2435_MOESM3_ESM.docx-0-Pearson_Correlation
Caption: other biomarkers of adaptive immune cells and innate immune cells. (Fig. 6, Additional file: **3**)  Additional file 3: COVID19 immune

Paper: PMC9682728
